Paper: PMC13671470
Gene lists read by software from the paper's tables and supplementary files (Rummagene). Names were converted to human gene symbols, whatever the organism studied; row order is not kept.

Column: v1.xml-Table_1-Gene_name
Genes (12): MMP2 ADIPOR1 MMP7 FABP4 GAPDH LEPR FAS FTO MYC PNPLA2 LPL MMP9
